Paper: PMC9729304 (part 14 of 25)
Gene lists read by software from the paper's tables and supplementary files (Rummagene). Names were converted to human gene symbols, whatever the organism studied; row order is not kept.

Column: 41467_2022_35043_MOESM8_ESM.xlsx-SD_TGFBRi_cluster11-gene
Caption: cell expressing G2/M cell cycle phase markers (G2/Mhigh) or progenitor-like cells expressing alveolar markers (Elf**5**)  Supplementary Dataset 5
Genes (1420): AADAT, AARSD1, ABCA1, ABHD14B, ABHD17B, ABHD8, ABI1, ABRACL, ACAA2, ACACB, ACLY, ACO2, ACOT7, ACP6, ACSL1, ACTG2, ACTL6A, ACTR2, ACTR3, ACYP1, ADAMTS4, ADAMTS9, ADGRL2, AEBP1, AFAP1, AFDN, AGRN, AHCY, AHNAK, AK2, AKAP12, AKAP9, AKR1B1, ALDH2, ALDH7A1, ALDOA, ALDOC, ALPL, ALYREF, ANAPC5, ANKRD11, ANLN, ANO1, ANO6, ANP32B, ANP32E, ANXA1, ANXA11, ANXA2, ANXA4, ANXA5, ANXA6, ANXA8, AP1S3, AP2M1, API5, APOE, AQP5, AR, ARF3, ARF6, ARG2, ARHGAP11A, ARHGEF39, ARHGEF5, ARL3, ARL4A, ARL6IP1, ARL6IP5, ARL6IP6, ARPC1B, ARPC5L, ARPIN, ARRDC1, ARRDC4, ASPH, ASPM, ATAD2, ATAD5, ATF3, ATF6, ATP1B3, ATP2B1, ATP5F1A, ATP5F1B, ATP5F1E, ATP5IF1, ATP5MC1, ATP5MC2, ATP5MC3, ATP5ME, ATP5MF, ATP5MG, ATP5MK, ATP5PD, ATP5PF, ATP5PO, ATP6V0E1, ATP6V1B1, ATP6V1B2, ATRN, AURKB, AXL, B3GALNT1, BABAM1, BANF1, BAZ1A, BAZ1B, BBX, BCAM, BCAP29, BCCIP, BCHE, BCKDK, BCL7C, BCO2, BEX2, BEX3, BIRC2, BIRC5, BMP7, BOD1L1, BOK, BRD7, BRMS1, BSPRY, BTG1, BTG2, BTN1A1, BUB1, BUB1B, BUB3, CABCOCO1, CACYBP, CALM1, CALM2, CALM3, CALML3, CALU, CAMK4, CAPN6, CAPZB, CARHSP1, CASP8AP2, CAV1, CAVIN3, CBX1, CBX3, CBX5, CCDC124, CCDC167, CCDC18, CCDC34, CCDC50, CCDC88A, CCNA2, CCNB1, CCND1, CCNL1, CCT2, CCT6A, CCT8, CD14, CD200, CD24, CD320, CD48, CD59, CD63, CD74, CD81, CD82, CD99, CDC20, CDC42EP1, CDC45, CDC50B, CDCA3, CDCA7L, CDCA8, CDCP1, CDH1, CDH13, CDH3, CDK1, CDK2AP1, CDK4, CDK5RAP2, CDKN1A, CDKN1C, CDKN2C, CDKN3, CDO1, CEACAM1, CEBPD, CENPA, CENPC, CENPE, CENPF, CENPH, CENPK, CENPM, CENPN, CENPP, CENPT, CENPU, CENPW, CEP135, CEP164, CEP20, CEP55, CEP89, CFAP20, CFAP36, CFDP1, CFI, CFL1, CFL2, CGNL1, CHAF1B, CHCHD3, CHCHD6, CHEK2, CHI3L1, CHIC2, CHMP4C, CHST1, CHTF18, CIAO2B, CIB2, CIBAR1, CIP2A, CISH, CITED1, CITED2, CKAP2, CKAP2L, CKAP4, CKAP5, CKB, CKS1B, CKS2, CLCA1, CLDN3, CLDN4, CLDN7, CLTA, CLU, CMBL, CMSS1, CMTM7, CMTM8, CNIH1, CNIH2, CNIH4, CNN1, CNPPD1, CNPY2, COL14A1, COL17A1, COL18A1, COL4A1, COL4A2, COL5A2, COL7A1, COL9A2, COMMD1, COMMD3, COPS5, COPS6, COQ7, COX5B, COX6A1, COX6B1, COX6B2, COX6C, COX7A2, COX7A2L, COX7B, COX8A, COXFA4, CP, CPNE8, CPOX, CRABP1, CRABP2, CRB3, CREB5, CREBRF, CRELD2, CREM, CRIP1, CRYAB, CRYM, CSN1S1, CSN2, CSN3, CSRNP1, CST3, CST6, CSTB, CTBP1, CTCF, CTDSPL2, CTNNAL1, CTNND2, CTSA, CTSB, CTSC, CTSD, CTSH, CTSL, CUEDC2, CWC25, CXADR, CXCL1, CXCL10, CXCL14, CXCL16, CXCL2, CXCL3, CYB561, CYBA, CYC1, CYCS, CYP51A1, DAB2, DAG1, DAPK1, DAZAP1, DBI, DCLK1, DCTPP1, DDAH1, DDB1, DDIT4, DDRGK1, DDT, DDX1, DDX17, DDX39B, DEK, DEPDC1, DHFR, DHPS, DHX9, DIAPH3, DKC1, DLGAP4, DLGAP5, DLK1, DNAJA1, DNAJB1, DNAJB9, DNAJC10, DNAJC15, DNAJC19, DNAJC2, DNAJC21, DNAJC3, DNAJC8, DNAJC9, DNMT1, DNPH1, DOCK1, DPY30, DSC3, DSCC1, DSG3, DSP, DST, DTYMK, DUOX1, DUOXA1, DUSP1, DUT, DYNLL1, DYNLT1, DZIP1, ECH1, ECI1, ECT2, EDF1, EEF1A1, EEF1G, EEF2, EFHD2, EFNA1, EFTUD2, EGFL8, EHD4, EHF, EID1, EIF1B, EIF3G, EIF3J, EIF3M, EIF4A2, EIF4G3, EIF5A, ELF1, ELF3, ELF5, ELL, ELOB, ELOC, ELOF1, EMB, EMD, EMID1, ENO1, ENPP3, ENY2, EPAS1, EPB41L2, EPCAM, EPRS1, EPS8, ERBB3, ERH, ERP29, ERRFI1, ESCO2, ETFB, ETS2, ETV4, ETV5, EVA1B, EVL, EXOSC8, EZH2, EZR, F11R, F3, FABP3, FABP5, FADS1, FAM162A, FAM177A1, FAM20C, FAM89B, FASN, FAT1, FBL, FBLN1, FBXO2, FBXO32, FBXO5, FGFR2, FH, FKBP2, FKBP3, FKBP4, FKBP9, FLNA, FLOT1, FLT1, FMR1, FOS, FRK, FRMD8, FST, FSTL1, FTH1, FUCA1, FURIN, FXYD6, G0S2, G3BP1, GABARAP, GABARAPL1, GABARAPL2, GADD45B, GADD45G, GAPDH, GAS2L3, GATD3, GCSH, GDF15, GGT1, GINS1, GINS4, GJB2, GK, GKAP1, GLO1, GLRX5, GLTP, GLUL, GMNN, GNAI2, GNB2, GNG10, GNL1, GOLIM4, GOLM2, GOLPH3, GOT2, GP2, GPC1, GPC4, GPM6B, GPSM2, GPX2, GPX4, GPX7, GPX8, GRN, GRPEL2, GSN, GSS, GSTA4, GSTP1, GTF2A2, GTF2F2, GTF2H5, GTF2I, H1-1, H1-2, H1-3, H1-4, H1-5, H2AC12, H2AX, H2AZ1, H2AZ2, H2BC12, H2BC17, H3-3A, H3-3B, H3-5, HACD2, HADHB, HAS2, HAUS4, HAUS6, HAUS7, HBEGF, HCFC1, HDAC1, HDAC2, HDGFL2, HDHD2, HECTD1, HIBADH, HIF1A, HIKESHI, HINT1, HIRIP3, HIVEP3, HLTF, HMGB1, HMGB2, HMGN2, HMGN3, HMMR, HMOX1, HNRNPA1, HNRNPA2B1, HNRNPA3, HNRNPAB, HNRNPD, HNRNPH1, HNRNPK, HNRNPM, HNRNPUL1, HNRNPUL2, HOPX, HP1BP3, HPF1, HRAS, HSD11B1, HSDL2, HSP90B1, HSPA14, HSPA1B, HSPA5, HSPA8, HSPB1, HSPD1, HSPE1, HSPH1, HYPK, ICA1, ICAM1, ID2, ID4, IDH1, IDH2, IDH3G, IDI1, IER3, IER5, IFITM1, IFITM2, IFITM3, IFNGR1, IFRD1, IFT27, IFT74, IGBP1, IGFBP2, IGFBP3, IGFBP4, IGFBP5, IGFBP7, IL13RA1, IL18, IL33, ILF2, IMMT, INCENP, ING2, INSIG1, IQGAP3, IRF6, IRX4, ISCU, IST1, ISYNA1, ITGA6, ITGB3BP, ITGB4, ITM2B, ITPKC, ITPR2, IVNS1ABP, JAG1, JAG2, JAK1, JAK2, JAM3, JPT1, JTB, JUN, JUNB, JUND, JUP, KCNK1, KCNK5, KCNN4, KDELR2, KDELR3, KDM5B, KGD4, KHDRBS1, KIF11, KIF15, KIF18A, KIF20A, KIF20B, KIF22, KIF23, KIF2C, KIF4A, KIF5B, KIFC1, KIT, KITLG, KLC3, KLF13, KLF6, KLF9, KMT5B, KNL1, KNSTRN, KNTC1, KPNB1, KRAS, KRT14, KRT15, KRT17, KRT18, KRT19, KRT5, KRT7, KRT8, KRTCAP2, LAGE3, LALBA, LAMA5, LAMB1, LAMB3, LAMC1, LAMP2, LARP7, LBP, LCN2, LDHA, LDHB, LGALS3, LGALS7, LGMN, LHFPL6, LIG1, LIPE, LIX1L, LMNB1, LMO1, LPL, LRRCC1, LRRFIP1, LRRN1, LSM2, LSM3, LSM4, LSM5, LSM7, LSM8, LSR, LUC7L2, LYAR, LYN, LYPD3, MACROH2A1, MACROH2A2, MAD2L1, MAFB, MAFF, MAFK, MAGED2, MAGI3, MAGOH, MANF, MAP1LC3B, MAP2K2, MAP3K8, MAPKAPK3, MAPRE1, MARCKS, MARCKSL1, MASTL, MATN2, MATR3, MBD3, MBNL2, MBP, MCEE, MCM3, MCM4, MCM6, MDH1, MDH2, MDK, MDM2, ME1, MED30, MELK, MESD, MET, METTL9, MFGE8, MGP, MGST1, MGST2, MGST3, MIA, MIEN1, MIS18A, MIS18BP1, MKI67, MLF1, MLF2, MNS1, MORF4L2, MPC1, MPDU1, MRFAP1, MRPL13, MRPL14, MRPL18, MRPL20, MRPL21, MRPL28, MRPL33, MRPS12, MRPS15, MRPS17, MRPS21, MRPS26, MRPS6, MSN, MSRB3, MT-ND3, MT-ND4L, MT-ND5, MT1M, MT2A, MTCH2, MTFR2, MTHFD1, MTHFD2, MTMR10, MUC15, MUSTN1, MVP, MXD4, MYBL1, MYC, MYCBP2, MYEF2, MYH10, MYH11, MYL9, MYOF, N4BP1, NAA38, NABP1, NAP1L1, NARS1, NASP, NAV2, NCAPD3, NCAPG, NCAPG2, NCAPH, NCK1, NDC1, NDC80, NDE1, NDFIP1, NDFIP2, NDRG1, NDUFA11, NDUFA12, NDUFA13, NDUFA2, NDUFA5, NDUFA8, NDUFAB1, NDUFB10, NDUFB11, NDUFB2, NDUFB3, NDUFB5, NDUFB6, NDUFB7, NDUFB9, NDUFC1, NDUFS2, NDUFS3, NDUFS4, NDUFS7, NDUFS8, NDUFV1, NDUFV2, NECTIN1, NECTIN2, NECTIN4, NEDD4, NEDD8, NELFE, NENF, NFIA, NFKBIA, NFKBIZ, NFYB, NME2, NNAT, NNT, NOL7, NONO, NOP10, NOP53, NOP58, NPC2, NPDC1, NPM1, NPTN, NR1I4, NR4A1, NRG1, NRIP1, NRM, NRTN, NSD2, NSMCE1, NSMCE2, NSMCE4A, NUBP1, NUCB2, NUCKS1, NUCLEOLIN, NUDCD2, NUDT21, NUDT4, NUDT5, NUF2, NUP93, NUSAP1, NUTF2, OASL, OAT, OAZ1, OCLN, ODF2, OGFRL1, OLAH, OS9, OSTC, OVOL1, OXCT1, P2RX4, P3H3, PAICS, PALS1, PAPSS1, PAQR6, PARD6B, PARP9, PAWR, PBK, PBRM1, PBX3, PCLAF, PCM1, PCNA, PCP4, PDAP1, PDCD4, PDCL3, PDE4B, PDGFA, PDGFC, PDIA4, PDIA6, PDK4, PDLIM4, PDLIM7, PDS5B, PDZK1IP1, PEBP1, PERP, PFDN4, PFN1, PGAM1, PGK1, PGLS, PGP, PHB1, PHF5A, PHGDH, PHIP, PHLDA1, PHLDA3, PHPT1, PHYHD1, PIN1, PITHD1, PKIB, PKMYT1, PKN2, PKN3, PLA2G12A, PLAAT3, PLAC8, PLAUR, PLEC, PLET1, PLIN2, PLK1, PLK2, PLK3, PLK4, PLOD1, PLPP1, PLPP2, PLS3, PLSCR1, PLTP, PMF1, PMP22, PNISR, PNKD, PNRC1, PODXL, POGLUT1, POLA1, POLD2, POLE3, POLR2F, POSTN, PPFIBP1, PPIA, PPIC, PPIF, PPIG, PPIH, PPM1G, PPP1CA, PPP1CB, PPP1CC, PPP1R12A, PPP1R14A, PPP1R15A, PPP5C, PRAG1, PRC1, PRDX1, PRDX2, PREX2, PRIM1, PRKAR2B, PRKRA, PRLR, PRMT1, PRNP, PROCR, PRPF19, PRPF40A, PRR27, PRR7, PRSS22, PRSS8, PSAT1, PSIP1, PSMA1, PSMA3, PSMA4, PSMA5, PSMA7, PSMB2, PSMB3, PSMB5, PSMB6, PSMC2, PSMC3, PSMC5, PSMD1, PSMD13, PSMD2, PSPH, PTBP1, PTGDS, PTGES, PTGES3, PTMA, PTMS, PTN, PTPA, PTPN1, PTPRF, PTPRZ1, PTTG1, PVR, PXDC1, PYCR2, QSOX1, RAB11FIP1, RAB13, RAB21, RAB7A, RAB7B, RABAC1, RABGGTB, RACGAP1, RAD18, RAD21, RAD50, RAN, RANBP1, RANGAP1, RASAL2, RASL10A, RASL11A, RASSF1, RB1CC1, RBBP4, RBBP6, RBBP7, RBBP8, RBM17, RBM3, RBM47, RBM8A, RBP1, RBP7, RBPMS, RCAN1, RCL1, RCN2, RDM1, REEP4, RELL1, RELN, REM2, REXO2, RFC2, RFC3, RFC4, RFC5, RFLNB, RGS10, RHOB, RHOV, RHPN2, RIN2, RNASEH2A, RNASEH2B, RNASEH2C, RNASET2, RND1, RND3, RNF187, RNF7, RNH1, RNPS1, ROCK2, RPA2, RPA3, RPL10, RPL12, RPL17, RPL24, RPL26, RPL5, RPL7, RPLP1, RPN2, RPP21, RPP30, RPRML, RPS17, RPS2, RPS7, RRBP1, RRM1, RRM2, RSBN1, RSPO1, RSRP1, RTRAF, RUVBL1, RUVBL2, RWDD1, S100A6, SAE1, SAP18, SAPCD2, SAR1A, SARAF, SAT1, SBNO2, SBSN, SBSPON, SCARB1, SCD5, SCG5, SCNN1B, SCOC, SDC4, SDCBP, SDF2, SDHB, SDHC, SDHD, SEC11A, SEC61G, SELENOH, SEMA3C, SEMA5A, SERBP1, SERP1, SERPINB9, SERPINF1, SERPING1, SERPINH1, SERTAD4, SESN2, SESTD1, SF3B2, SF3B5, SFR1, SGCG, SGO2, SH3GLB1, SHCBP1, SHROOM3, SIVA1, SKA1, SKA3, SLBP, SLC12A2, SLC14A1, SLC1A1, SLC20A1, SLC25A10, SLC25A3, SLC25A4, SLC30A4, SLC34A2, SLC35B1, SLC35E4, SLC6A14, SLC75A1, SLC7A11, SLC7A5, SLTM, SMAGP, SMAP1, SMARCA2, SMARCA5, SMARCC1, SMARCD2, SMARCE1, SMC1A, SMC2, SMC3, SMC4, SMC6, SMCHD1, SMIM14, SMIM22, SNAI2, SNCG, SNORC, SNRNP27, SNRPA, SNRPA1, SNRPB, SNRPC, SNRPD1, SNRPD2, SNRPD3, SNRPE, SNRPF, SNRPG, SOD2, SORBS2, SOSTDC1, SOX9, SPARC, SPATS2L, SPC24, SPC25, SPCS1, SPDL1, SPINT1, SPINT2, SPRY1, SPTSSA, SQLE, SQSTM1, SREBF1, SRGN, SRRM2, SRSF1, SRSF3, SSB, SSBP4, SSRP1, ST13, ST14, ST3GAL4, ST6GALNAC2, STAP2, STARD10, STAT3, STIP1, STMN1, STOML2, STUB1, SUMO3, SUMO4, SUPT16H, SWI5, TACC3, TACSTD2, TAF10, TAF13, TAF3, TAGLN, TALDO1, TAP1, TAX1BP1, TAX1BP3, TBC1D31, TC2N, TCERG1, TCF19, TCF3, TCOF1, TCP1, TCP11L2, TECR, TERF1, TES, TF, TFDP1, TGFB3, TGFBR3, TGIF1, THOC7, THRSP, TIMM21, TIMP1, TINAGL1, TK1, TKT, TLN2, TM4SF1, TMA7, TMBIM1, TMCC3, TMED3, TMEM107, TMEM109, TMEM176A, TMEM176B, TMEM59, TMEM97, TMOD3, TMPO, TMPRSS2, TMPRSS4, TMSB10, TMSB4X, TNFRSF11A, TNFRSF12A, TNFRSF19, TOMM6, TOP2A, TOPBP1, TOR1AIP1, TP53, TPD52L1, TPGS2, TPM1, TPM4, TPR, TPT1, TPX2, TRAP1, TRAPPC6A, TRIB1, TRIL, TRIM29, TRIM37, TRIOBP, TRIP13, TRIR, TRPS1, TSEN34, TSN, TSPAN12, TSPAN3, TSPAN6, TSPO, TTK, TUBA1A, TUBA1B, TUBB, TUBB2A, TUBB4B, TUBB6, TUBE1, TUBG1, TWF1, TXN, TXNDC12, TXNDC17, TXNIP, TYMS, UBC, UBE2C, UBE2D3, UBE2E3, UBE2M, UBE2S, UBL4A, UCHL1, UCHL5, UCP2, UGT1A1, UHRF1, UPK1B, UQCR10, UQCRB, UQCRC1, UQCRFS1, UQCRQ, USE1, USP1, USP54, USP6NL, VASN, VAT1, VAV3, VCAN, VDAC1, VDAC2, VIM, VMP1, VPS37B, VRK1, VTCN1, VWA1, WAPL, WDR83OS, WFDC2, WNT4, WNT5B, WNT6, XDH, XPO1, YBX1, YPEL3, YWHAH, YWHAQ, ZBED5, ZBTB20, ZBTB7A, ZC3H12A, ZCRB1, ZFAND2A, ZFAND5, ZFP36, ZFP36L1, ZFP91, ZMIZ1

Column: 41467_2022_35043_MOESM8_ESM.xlsx-SD_TGFBRi_cluster12-gene
Caption: cell expressing G2/M cell cycle phase markers (G2/Mhigh) or progenitor-like cells expressing alveolar markers (Elf**5**)  Supplementary Dataset 5
Genes (1888): AAAS, AADAT, AARSD1, AASDHPPT, ABCF1, ABCG2, ACAD9, ACADL, ACAT1, ACLY, ACO2, ACOT13, ACP1, ACSL1, ACSL4, ACSL5, ACTA2, ACTB, ACTG1, ACTG2, ACTL6A, ACTN1, ACY1, ACYP1, ADAMTS1, ADAMTS4, ADAMTS9, ADGRG1, ADGRL2, ADH5, ADI1, ADK, ADSL, AEBP1, AFF4, AGPAT4, AGT, AGTRAP, AHCY, AHNAK, AHSA1, AIFM1, AIMP1, AIMP2, AK2, AKAP13, AKIRIN1, AKR1B1, AKT1, ALDH16A1, ALDH2, ALDH5A1, ALDH7A1, ALDOA, ALDOC, ALG5, ALKBH5, ALPL, ALYREF, AMD1, ANAPC11, ANAPC5, ANGPTL4, ANKRD11, ANKRD12, ANKRD22, ANP32B, ANP32E, ANXA1, ANXA5, AP1S1, AP2M1, AP2S1, APEH, APEX1, APIP, APLN, APLP2, APOE, APP, APRT, AQP5, AREG, ARF3, ARF4, ARF6, ARFRP1, ARHGAP11A, ARHGAP5, ARHGDIA, ARHGEF39, ARHGEF5, ARIH1, ARL13B, ARL6IP1, ARPC1A, ARPC1B, ARPC4, ARPC5L, ARPP19, ASCC1, ASF1A, ASF1B, ASH1L, ASH2L, ASPM, ATAD2, ATAD5, ATF3, ATF4, ATF6, ATOX1, ATP1A1, ATP1B3, ATP23, ATP2A2, ATP2B1, ATP5F1A, ATP5F1B, ATP5F1D, ATP5MC1, ATP5MC3, ATP5MF, ATP5PF, ATP5PO, ATP6V0C, ATP6V1B2, ATP6V1C2, ATP6V1D, ATP6V1G1, ATXN10, ATXN7L3B, AURKA, AURKAIP1, AURKB, AXL, AZIN1, B3GNT2, BABAM1, BAG1, BAG3, BANF1, BAX, BAZ1A, BAZ2B, BBX, BCAM, BCAS2, BCCIP, BCHE, BCKDHB, BCKDK, BCL10, BCL2L12, BCO2, BDP1, BET1, BEX2, BEX3, BGN, BICDL2, BIRC5, BLMH, BLTP3B, BMP7, BOLA1, BOLA2, BOLA3, BPGM, BPNT1, BRD1, BRD7, BRK1, BSPRY, BST2, BTAF1, BTBD10, BTG1, BTG2, BUB1, BUB3, BUD23, BZW2, C1D, C1QBP, C1R, C3, CABCOCO1, CACNA2D1, CACYBP, CALD1, CALM1, CALM2, CALM3, CALML3, CALR, CALU, CAMK2N1, CAMK4, CAPZB, CAST, CAV1, CAVIN1, CAVIN3, CBX3, CBX5, CCAR1, CCDC107, CCDC12, CCDC124, CCDC141, CCDC167, CCDC22, CCDC34, CCDC50, CCDC88A, CCHCR1, CCN1, CCNA2, CCNB1, CCND1, CCT2, CCT6A, CCT7, CCT8, CD14, CD200, CD320, CD44, CD48, CD63, CD74, CD9, CD99, CDC123, CDC20, CDC37, CDC42, CDC42EP3, CDC45, CDC50A, CDC5L, CDCA2, CDCA3, CDCA7L, CDCA8, CDCP1, CDH1, CDH13, CDK1, CDK13, CDK2AP2, CDK4, CDK5RAP2, CDK5RAP3, CDKN2C, CDKN3, CDO1, CDV3, CEBPB, CEBPD, CENPA, CENPC, CENPE, CENPF, CENPH, CENPK, CENPM, CENPN, CENPP, CENPT, CENPU, CENPW, CEP20, CEP290, CEP55, CEP57, CEP78, CEP85L, CEP89, CFDP1, CFI, CFL1, CGNL1, CHAC1, CHCHD1, CHCHD5, CHD1, CHD4, CHD7, CHEK2, CHI3L1, CHKA, CHMP2B, CHMP6, CHRAC1, CHST1, CHTF8, CIAO2A, CIB1, CIP2A, CIRBP, CIRSR, CIT, CITED1, CKAP2, CKAP2L, CKAP4, CKAP5, CKB, CKS1B, CKS2, CLCA1, CLDN3, CLDN4, CLDN8, CLDND1, CLIC1, CLINT1, CLN6, CLNS1A, CLPB, CLPP, CLTB, CMAS, CMIP, CMPK1, CMSS1, CNBP, CNIH4, CNN1, CNN3, CNOT12, COL17A1, COL18A1, COL4A1, COL4A2, COL4A5, COL5A2, COL7A1, COL9A2, COMMD2, COMMD3, COMMD8, COMMD9, COMT, COPE, COPS3, COPS5, COPS6, COPS7A, COPS9, COPZ1, COQ2, COQ3, COQ7, CORO1B, COX20, COX5A, COX5B, COX6B1, COX7A2, COX7A2L, COX7B, COX7C, CP, CPM, CRELD2, CREM, CRIM1, CRIP1, CRISPLD2, CRYAB, CRYL1, CSAD, CSE1L, CSN1S1, CSN2, CSN3, CSNK1A1, CSRP1, CST3, CST6, CTBP1, CTBP2, CTCF, CTNNA1, CTNNAL1, CTSC, CTSD, CTSH, CTSL, CTSZ, CUEDC2, CUTA, CWC15, CWC25, CXCL1, CXCL10, CXCL14, CXCL2, CXCL3, CYB5A, CYB5B, CYBA, CYC1, CYCS, CYP51A1, DAAM1, DAD1, DARS1, DARS2, DAZAP1, DBF4, DBI, DBNDD2, DCAKD, DCLK1, DCTPP1, DDAH1, DDB1, DDIT3, DDIT4, DDOST, DDT, DDX1, DDX17, DDX23, DDX39A, DDX39B, DDX3X, DDX5, DDX6, DECR1, DEK, DENND2C, DEPDC1, DERA, DEXI, DHCR7, DHFR, DHPS, DHRS11, DIAPH3, DKC1, DKK3, DLD, DLGAP4, DLGAP5, DLK2, DLL1, DNAJB1, DNAJB11, DNAJC15, DNAJC19, DNAJC2, DNAJC9, DNMT1, DNPH1, DOHH, DPEP1, DPM2, DPY30, DRG1, DSC3, DSCC1, DSP, DST, DSTN, DTD1, DTX3, DTYMK, DUOXA1, DUS1L, DUSP1, DUSP14, DUSP5, DUSP6, DUSP7, DUT, DYNLT1, EBP, EBPL, ECE1, ECH1, ECI1, ECSIT, ECT2, EDRF1, EEF1A1, EEF1E1, EEF1G, EEF2, EFHD2, EFNB2, EFS, EFTUD2, EGR1, EHD1, EHMT2, EIF1, EIF1B, EIF2B2, EIF2S1, EIF3D, EIF3F, EIF4A1, EIF4A2, EIF4A3, EIF4E2, EIF4E3, EIF4EBP1, EIF4G2, EIF4G3, EIF5A, ELF1, ELF5, ELOC, ELOF1, EMC8, EMG1, EMP1, ENC1, ENO1, ENPP3, ENY2, EPCAM, EPHA2, EPS15, EPSTI1, ERG28, ERGIC2, ERH, ERLEC1, ERP29, ERRFI1, ESCO2, ESD, ESPL1, ESRP1, ETF1, ETFA, ETFB, ETHE1, ETS2, ETV4, EVA1B, EVA1C, EXOSC4, EXOSC5, EXOSC7, EXOSC8, EZH2, EZR, F3, FABP3, FABP4, FABP5, FADS1, FAM162A, FAM20A, FAM20C, FAM3C, FARSA, FARSB, FASN, FAT1, FBLIM1, FBLN2, FBXL22, FBXO11, FBXO30, FCF1, FCGRT, FDX1, FEN1, FERMT2, FGF1, FGFR1, FGFR2, FGFRL1, FH, FHL3, FHOD3, FIS1, FJX1, FKBP2, FKBP3, FKBP4, FKBP9, FLNA, FMOD, FNBP4, FOS, FOSB, FOSL1, FOXN3, FOXP1, FRMD4B, FRMD6, FRMD8, FST, FSTL1, FURIN, FUS, FXYD3, FYN, G0S2, G3BP1, GABBR1, GADD45A, GADD45B, GADD45G, GADD45GIP1, GALK1, GAR1, GAS6, GATA3, GCAT, GCDH, GCSH, GDF15, GEM, GEMIN6, GEMIN8, GET3, GFER, GHITM, GINS1, GINS4, GIPC1, GJA1, GJB2, GKAP1, GLOD4, GLRX2, GLRX3, GLS, GLTP, GLYR1, GMDS, GMNN, GNB2, GNG13, GNL2, GNL3, GOLIM4, GOLM2, GP2, GPM6B, GPS1, GPX1, GPX2, GPX8, GRN, GSK3B, GSN, GSS, GSTP1, GTF3A, H1-1, H1-2, H1-3, H1-4, H1-5, H2AX, H2AZ1, H2AZ2, H2BC12, H3-3B, HACD2, HADH, HADHB, HAS2, HAT1, HAUS4, HDAC1, HDAC3, HDDC3, HDGF, HDGFL2, HDGFL3, HERPUD1, HEXIM1, HIF1A, HIKESHI, HINT1, HINT2, HIRIP3, HK2, HMBS, HMGB1, HMGB2, HMGCS1, HMGCS2, HMGN2, HMMR, HMOX1, HNRNPA2B1, HNRNPAB, HNRNPM, HNRNPUL1, HOPX, HP1BP3, HPF1, HS3ST1, HS6ST1, HSD11B1, HSD17B10, HSD17B12, HSPA14, HSPA2, HSPB1, HSPB8, HSPBP1, HSPD1, HSPE1, HTRA1, HYPK, IAH1, ICA1, ICAM1, ID2, ID3, ID4, IDH2, IDH3G, IER3, IER5, IFI30, IFITM1, IFITM2, IFITM3, IFNGR1, IFRD1, IFRD2, IFT27, IGF2R, IGFBP2, IGFBP4, IGFBP5, IGFBP7, IGSF3, IL17B, IL17RE, IL18, IL23A, IL33, IL4R, ILF2, IMPA2, INCENP, INO80C, INSIG1, INTS11, IQGAP3, IRS2, IRX1, IRX3, IRX5, ISCA2, ISCU, ITGA3, ITGA6, ITGB1, ITGB3BP, ITGB4, ITGB6, ITM2C, ITPA, ITPKC, JAG1, JAG2, JAGN1, JAK1, JAK2, JAM3, JDP2, JMJD1C, JOSD2, JPT1, JPT2, JUN, JUND, KANK1, KCNH1, KCNN4, KDELR1, KDM5B, KGD4, KHDRBS3, KIF11, KIF15, KIF18A, KIF20A, KIF20B, KIF22, KIF23, KIF2C, KIF4A, KIF5B, KIFC1, KITLG, KLF13, KLF16, KLF4, KLF5, KLF6, KLF9, KLHL21, KLHL29, KMT2A, KMT2E, KMT5B, KNL1, KNSTRN, KPNA1, KPNB1, KRAS, KRCC1, KRT14, KRT15, KRT17, KRT18, KRT23, KRT5, KRT7, KRT8, KRTCAP2, KRTCAP3, KTN1, LAGE3, LALBA, LAMA5, LAMB1, LAMB2, LAMB3, LAMC1, LAMC2, LAMP1, LAMP2, LAMTOR1, LAMTOR2, LAMTOR5, LAP3, LAPTM4A, LAPTM4B, LARP7, LDHB, LDLR, LGALS1, LGALS3, LGALS7, LHFPL6, LIFR, LIG1, LIMA1, LIPA, LMAN2, LMNA, LMNB1, LMO1, LMO4, LMOD1, LONP1, LPL, LRP1, LRRC59, LRRC8C, LRRC8D, LRRCC1, LRRFIP1, LSM2, LSM3, LSM4, LSM5, LSM7, LSM8, LTA4H, LTBP2, LTBP3, LTBP4, LUZP1, LYAR, LYN, MACF1, MACROH2A1, MAD2L1, MAEA, MAFF, MAFG, MAFK, MAGED2, MAGOH, MAN2A1, MANF, MAP1B, MAP1LC3A, MAP3K2, MAP4, MAP4K4, MAP7D1, MAPKAPK2, MARCKS, MASTL, MAT2A, MAT2B, MAX, MBD3, MBNL2, MBOAT1, MCM2, MCM3, MCM4, MCM5, MCM6, MCM7, MCRS1, MDFIC, MDH1, MDH2, MDK, MDM2, MDP1, ME1, MED10, MED13, MED13L, MED31, MELK, METAP2, METTL5, MFGE8, MGP, MGST1, MGST2, MIA, MICOS10, MIDEAS, MIEN1, MIS18A, MIS18BP1, MIX23, MKI67, MKKS, MLF2, MME, MMP14, MMP2, MNAT1, MND1, MNS1, MPC1, MPC2, MPHOSPH6, MPV17L2, MPZL1, MRFAP1, MRI1, MRPL10, MRPL11, MRPL12, MRPL13, MRPL14, MRPL15, MRPL16, MRPL17, MRPL18, MRPL2, MRPL20, MRPL21, MRPL22, MRPL23, MRPL27, MRPL28, MRPL3, MRPL32, MRPL34, MRPL35, MRPL37, MRPL38, MRPL39, MRPL4, MRPL41, MRPL42, MRPL44, MRPL45, MRPL48, MRPL50, MRPL54, MRPL55, MRPL58, MRPS11, MRPS12, MRPS14, MRPS15, MRPS16, MRPS17, MRPS18A, MRPS18B, MRPS18C, MRPS21, MRPS22, MRPS23, MRPS24, MRPS25, MRPS26, MRPS28, MRPS33, MRPS35, MRPS5, MRPS7, MRTO4, MSH2, MSL3, MSN, MSRB3, MT-ND2, MT-ND3, MT-ND4, MT-ND6, MT2A, MTCH1, MTCH2, MTHFD1, MTSS1, MTX1, MTX2, MUC1, MUC15, MUSTN1, MYBL2, MYC, MYCBP2, MYH11, MYL12A, MYL6, MYL9, MYLK, NAA38, NABP1, NABP2, NANS, NAP1L1, NAPRT, NAXE, NBL1, NCAPG, NCAPG2, NCAPH, NCK1, NDC1, NDC80, NDE1, NDEL1, NDFIP1, NDUFA11, NDUFA12, NDUFA2, NDUFA3, NDUFA5, NDUFA6, NDUFA7, NDUFA8, NDUFA9, NDUFAB1, NDUFAF8, NDUFB10, NDUFB2, NDUFB3, NDUFB4, NDUFB5, NDUFB6, NDUFB7, NDUFB8, NDUFC1, NDUFC2, NDUFS2, NDUFS3, NDUFS5, NDUFS7, NDUFV1, NDUFV2, NECAB3, NECTIN1, NEDD4, NEDD4L, NEDD8, NEDD9, NELFE, NEURL3, NEXN, NFAT5, NFE2L2, NFIL3, NFKB1, NFKBIA, NGEF, NIBAN1, NIPSNAP2, NKAP, NME1, NME2, NMRAL1, NMT1, NNAT, NOL7, NONO, NOP10, NOP16, NOP53, NOP58, NPM1, NPTN, NR1I4, NR2F6, NR4A1, NR4A2, NRG1, NRIP1, NRM, NSD3, NSMCE1, NSMCE2, NSMCE4A, NT5C3B, NT5DC2, NT5E, NUBP1, NUBP2, NUCB2, NUCKS1, NUDCD2, NUDT2, NUDT21, NUDT4, NUDT5, NUF2, NUFIP2, NUP133, NUP210, NUP37, NUP43, NUP85, NUP88, NUP93, NUSAP1, NUTF2, NXT1, OAT, ODF2, OLA1, OLAH, OSGEP, OSMR, OSTC, OTOS, OXCT1, P4HB, PA2G4, PABPC1, PABPC4, PAFAH1B1, PAICS, PAIP2, PALM2AKAP2, PAQR4, PARK7, PARL, PARP1, PARP2, PAWR, PBK, PBXIP1, PC, PCLAF, PCNA, PCP4, PCTP, PDAP1, PDCD4, PDGFA, PDHB, PDIA4, PDIA6, PDK4, PDLIM3, PDLIM4, PDLIM7, PDPN, PELI1, PELO, PERP, PFDN4, PGK1, PGLS, PGM3, PGP, PGRMC1, PHB2, PHF1, PHF10, PHF23, PHF5A, PHGDH, PHLDA1, PHLDA3, PICALM, PIK3CA, PIM3, PIMREG, PIN1, PITHD1, PKMYT1, PLAAT3, PLAC8, PLAT, PLEC, PLEKHJ1, PLET1, PLK1, PLK2, PLK3, PLK4, PLK5, PLOD1, PLP2, PLPP1, PLPP2, PLS3, PLSCR1, PMEPA1, PMF1, POLA1, POLD1, POLD2, POLDIP2, POLE3, POLR1G, POLR2A, POLR2C, POLR2E, POLR2F, POLR2G, POLR2J, POLR2K, POLR3K, POP4, POP5, POSTN, PPA2, PPDPF, PPFIBP1, PPFIBP2, PPIA, PPIC, PPIE, PPIG, PPIH, PPIL1, PPIL3, PPM1G, PPP1CA, PPP1CC, PPP1R12A, PPP1R14A, PPP1R15A, PPP1R15B, PPP1R1B, PPP2CB, PPP2R1A, PPP2R3A, PPP3CA, PRADC1, PRC1, PRDX3, PRDX4, PRDX5, PREB, PRELID1, PRELP, PRIM1, PRIM2, PRLR, PRMT5, PRNP, PROCR, PROS1, PRP4K, PRPF19, PRPF40A, PRPS2, PRR27, PRR7, PRSS22, PSAT1, PSIP1, PSMA1, PSMA2, PSMA3, PSMA4, PSMA5, PSMA6, PSMA7, PSMB1, PSMB10, PSMB2, PSMB3, PSMB5, PSMB6, PSMB7, PSMB9, PSMC1, PSMC2, PSMC3, PSMC4, PSMC5, PSMD1, PSMD13, PSMD14, PSMD2, PSMD3, PSMD4, PSMD6, PSMD8, PSME1, PSME2, PSME3IP1, PSMG1, PSMG2, PSMG3, PSMG4, PTGES3, PTMA, PTN, PTP4A1, PTPA, PTPN1, PTRHD1, PTTG1, PUF60, PURB, PXDC1, PXN, QDPR, QSOX1, RAB21, RAB25, RAB38, RAB5IF, RAB6A, RAB8A, RAB8B, RABAC1, RABGEF1, RACGAP1, RAD18, RAD21, RAD23A, RAD50, RAD51, RAD51AP1, RAE1, RAN, RANBP1, RANBP2, RANGAP1, RAP1A, RARS1, RASA1, RASAL2, RASL10A, RASL11A, RASSF1, RASSF8, RBBP7, RBM17, RBM42, RBM8A, RBMS1, RBMX, RBMXL1, RBP1, RBPMS, RBX1, RDM1, REEP3, REEP4, RELN, REM2, RER1, REXO2, RFC2, RFC3, RFC4, RFC5, RFLNB, RGS2, RHEB, RHOB, RHOC, RHOJ, RILPL1, RIOK3, RIPK1, RNASEH2A, RNASEH2B, RNASEH2C, RNASET2, RND1, RND3, RNF103, RNF126, RNF187, RNF5, RNPEP, RNPS1, ROCK1, ROGDI, RPA1, RPA2, RPA3, RPH3AL, RPL10, RPL12, RPL17, RPL22L1, RPL26, RPL27A, RPL3, RPL34, RPL37A, RPL5, RPL9, RPN1, RPN2, RPP21, RPP30, RPS10, RPS15A, RPS16, RPS27, RPS27A, RPS27L, RPS4X, RPS7, RRAGA, RRAS, RRM1, RRM2, RSBN1, RSPO1, RSRC2, RSRP1, RTF1, RTN1, RTN3, RTN4, RTRAF, RUNX1, RUVBL1, RUVBL2, RWDD1, RYBP, S100A10, S100A11, S100A6, SAE1, SAMD4A, SAMM50, SAP18, SAP30, SAPCD2, SAR1A, SCARB1, SCD5, SCG5, SCP2, SDC1, SDC2, SDC4, SDCBP, SDF2, SDF2L1, SDHA, SDHB, SDHC, SDHD, SEC11C, SEC13, SEC22B, SEC61A1, SEC61B, SEC61G, SECISBP2L, SELENOH, SEM1, SEMA3C, SEMA5A, SENP6, SERBP1, SERF2, SERPINB5, SERPINB9, SERPINE1, SERPINH1, SERTAD1, SESN2, SETD2, SF3A1, SF3A3, SF3B2, SF3B3, SF3B5, SFN, SFR1, SFRP1, SFT2D2, SGCG, SGF29, SGK1, SGO2, SH3BP4, SH3RF1, SHCBP1, SHISA5, SHROOM3, SIK1, SIVA1, SKA1, SKA2, SKA3, SKIC8, SKIL, SLC11A2, SLC12A2, SLC20A1, SLC25A10, SLC25A3, SLC25A39, SLC25A4, SLC25A5, SLC2A1, SLC35B2, SLC38A2, SLC38A3, SLC39A8, SLC3A2, SLC45A3, SLC50A1, SLC5A6, SLC66A2, SLC75A1, SLC7A1, SLC7A11, SLC7A5, SLIT3, SLK, SMAD1, SMAD7, SMARCA4, SMARCC1, SMARCD2, SMC1A, SMC2, SMC3, SMC4, SMC6, SMIM14, SMIM22, SMIM3, SMN1, SMS, SMYD2, SNAI2, SNAPC3, SNRNP27, SNRNP40, SNRPA, SNRPA1, SNRPB, SNRPC, SNRPD1, SNRPD3, SNRPE, SNRPF, SNX18, SNX5, SNX6, SOCS5, SOD1, SOD2, SON, SORD, SOWAHC, SPAG9, SPARC, SPC24, SPC25, SPCS1, SPCS2, SPDL1, SPHK1, SPPL2B, SPR, SPRY1, SPTAN1, SPTBN1, SPTSSA, SQSTM1, SREBF1, SRF, SRI, SRP19, SRP9, SRRM2, SRSF1, SRSF3, SRSF5, SRSF7, SSBP1, SSNA1, SSR1, SSR2, SSR4, SSRP1, ST13, ST14, ST3GAL1, ST3GAL4, STAP2, STARD7, STAT3, STAT5A, STIM1, STIP1, STK39, STK40, STMN1, STOM, STOML2, STRN3, STUB1, SUCLG1, SUCO, SUGT1, SUMO3, SUMO4, SUPT16H, SUSD6, SVIL, SWI5, SYNM, TACC1, TACC3, TAF10, TAF13, TAF15, TAF3, TAGLN, TAGLN2, TALDO1, TAMM41, TAOK1, TAPBP, TBC1D9, TCEAL8, TCEAL9, TCF19, TCF7L2, TCP1, TECR, TEDC1, TES, TEX261, TEX30, TF, TFAM, TFAP2B, TFDP1, TFG, TGFB1I1, TGFBR3, TGM2, THBS1, THBS3, THOC3, THOC6, THOP1, THRSP, THYN1, TIAL1, TIFA, TIMCC, TIMELESS, TIMM13, TIMM17A, TIMM21, TIMM22, TIMM23, TIMM50, TIMM8B, TIMP2, TIMP3, TINAGL1, TIPARP, TJP2, TJP3, TK1, TKT, TLN1, TM4SF1, TM9SF1, TM9SF3, TMCC3, TMCO1, TMED4, TMED9, TMEM109, TMEM123, TMEM147, TMEM165, TMEM176A, TMEM176B, TMEM179B, TMEM223, TMEM254, TMEM256, TMEM38B, TMEM47, TMEM51, TMEM59, TMEM9, TMEM97, TMF1, TMPO, TMSB10, TMSB4X, TNFRSF12A, TNFRSF1A, TNFSF13, TNS3, TOB1, TOMM20, TOMM22, TOP1, TOP2A, TOPBP1, TP53, TPBG, TPD52, TPM1, TPM2, TPM4, TPMT, TPRG1L, TPT1, TPX2, TRABD, TRAF4, TRAK1, TRAP1, TRAPPC1, TRAPPC2B, TRAPPC3, TRIAP1, TRIB1, TRIB3, TRIM28, TRIP13, TRIR, TRMT112, TSC22D1, TSC22D2, TSEN34, TSLIG1, TSN, TSPAN2, TSPAN3, TSPAN7, TSPO, TSPYL1, TST, TTC3, TTK, TUBA1A, TUBA1B, TUBB, TUBB2A, TUBB4A, TUBB4B, TUBB6, TUBE1, TUBG1, TUBGCP2, TUFM, TXN, TXN2, TXNIP, TXNL4A, TXNRD1, TYMS, UAP1, UBC, UBE2C, UBE2D3, UBE2H, UBE2K, UBE2L3, UBE2L6, UBE2S, UBE2V2, UBL4A, UBN2, UBR5, UCHL5, UCP2, UFC1, UGDH, UGT1A1, UHRF1, UPK1B, UQCC2, UQCR11, UQCRC1, UQCRC2, UQCRFS1, UQCRQ, USE1, USP1, USP25, USP5, USP54, USP9X, UTRN, VARS1, VASP, VAT1, VAV3, VCAN, VCL, VDAC2, VDAC3, VEGFA, VIM, VMP1, VPS13C, VPS36, VRK1, VRK2, VWA1, WDR18, WDR26, WDR83OS, WFDC2, WFDC3, WLS, WNT11, WNT4, WNT5B, WSB1, XDH, XPNPEP1, XPO1, YAF2, YIPF5, YPEL3, YWHAE, YWHAH, YWHAZ, ZBTB10, ZBTB20, ZBTB7A, ZC3H11A, ZC3H12A, ZCCHC17, ZCRB1, ZDHHC3, ZFAND5, ZFC3H1, ZFP36, ZFP36L1, ZFP36L2, ZMAT2, ZMYND15, ZNRD2, ZRANB1, ZYX
